Source: Rummagene, which extracts columns of genes from supplementary tables. Genes are given as human symbols even where the study used another organism, and not in the table's order.

Genes (23): SHQ1 SOCS1 FHIT ROBO1 SOCS3 CD58 TNFAIP3 PMAIP1 DDX41 TMEM127 DUSP4 SDHAF2 SH2B3 B2M MAD2L2 HLA-A IRF2 IRF1 CDKN1A KLF2 HLA-B NTHL1 FAS
Column: 41698_2025_1190_MOESM1_ESM.docx-4-Oncogenes_upregulated_in_OPT3_4C_vs_OPT1_2

Genes (27): ONECUT2 ACKR3 CACNA1D RAC2 FOLH1 EPHB1 MERTK ADHFE1 IL7R COL1A1 FGF1 RUNX1T1 GATA6 CCND2 FOXF1 CD70 NOTCH3 CDH11 CARD11 IGF2 FGFR2 HGF FLT1 INHBA NTRK1 MN1 FGF19
Column: 41698_2025_1190_MOESM1_ESM.docx-4-TSGs_downregulated_in_OPT3_4C_vs_OPT1_2

Genes (8): PRDM1 GRIN2A SLFN11 TRAF5 CBFA2T3 CIITA GATA3 PTPRD
Column: 41698_2025_1190_MOESM1_ESM.docx-4-Oncogenes_upregulated_in_OP3_cells_vs_OP1

Genes (8): FLT1 CACNA1D FOXF1 CDH11 ONECUT2 FGFR2 MN1 RUNX1T1
Column: 41698_2025_1190_MOESM1_ESM.docx-4-TSGs_downregulated_in_OP3_cells_vs_OP1; 41698_2025_1190_MOESM1_ESM.docx-4-Overlap_of_upregulated_Oncogenes_between_OPT3_4C_and_OP3_cells

Genes (43): FGFR2 ETS1 TAF1 LGR5 EPHA7 BRAF WT1 ARHGEF28 SETBP1 APLNR KSR2 CACNA1D CDH11 TERT MPL FLI1 FOXF1 AKT3 ERBB4 FLT1 POU3F4 TP63 RRAS2 PAX5 IGF1R NTRK2 ONECUT2 FGFR3 ERG CYSLTR2 REL RUNX1T1 MN1 EGFR KIT PGR JAK1 PIK3C2B REV3L MGAM MET PAX3 STAT4
Column: 41698_2025_1190_MOESM1_ESM.docx-4-BCL2

Paper: PMC12678440
